Source: Rummagene, which extracts columns of genes from supplementary tables. Genes are given as human symbols even where the study used another organism, and not in the table's order.

Genes (9): JUN, VEGFA, CTNNB1, AKT1, CASP3, IL6, TP53, TNF, EGFR
Column: ECAM2021-6195174.nxml--Gene_name
Caption: network connectivity characteristics. These 9 targets that may be core genes are shown in **Table 2**  Topological analysis of QHP-AML target networkTP53AKT1CASP3VEGFAEGFRIL6TNFJUNCTNNB1

Paper: PMC8727110
